Gene lists read by software from the paper's tables and supplementary files (Rummagene). Names were converted to human gene symbols, whatever the organism studied; row order is not kept.

Genes (1769): A1CF A4GALT AADAC ABCA1 ABCA13 ABCA2 ABCA4 ABCA7 ABCB5 ABCC5 ABCG1 ABHD12B ABHD16B ABHD4 ABLIM1 ABLIM2 ABTB1 ACAA2 ACAP3 ACAT2 ACE ACER2 ACKR2 ACOT1 ACOXL ACTR6 ADA2 ADAM19 ADAM22 ADAM8 ADAMTS1 ADAMTS12 ADAMTS13 ADAMTS15 ADAMTS3 ADAMTS7 ADAMTS8 ADAMTS9 ADAMTSL1 ADAP1 ADAT3 ADCY1 ADCY4 ADD3 ADGRB2 ADGRE2 ADGRF4 ADGRG3 ADGRG5 ADGRL3 ADORA2B ADPGK ADPRHL1 ADRM1 ADSS1 ADTRP AEBP1 AEBP2 AFF1 AGAP2 AGBL1 AK1 AK3 AK9 ALDH1A1 ALDH1A3 ALG1 ALG2 ALOX12 ALOXE3 ALPK2 ALPL ALS2CL AMDHD1 AMN1 AMOT AMPD2 AMPD3 AMPH ANGPTL4 ANK1 ANK2 ANK3 ANKFN1 ANKRD1 ANKRD13B ANKRD20A1 ANKRD22 ANKRD24 ANKRD65 ANO5 ANOS1 ANTKMT ANXA8 ANXA8L1 ANXA9 AP1G2 APBB1IP APC2 APCDD1L APLN APLP2 APOB APOBEC3F APOC1 APP AR AREG ARHGAP26 ARHGAP28 ARHGAP4 ARHGAP42 ARHGEF10L ARHGEF16 ARHGEF18 ARHGEF25 ARHGEF4 ARHGEF6 ARID5B ARL4D ARMCX2 ARMH4 ARNT2 ARRDC2 ARTN ASB2 ASB6 ASCL2 ASIC2 ASL ASPHD1 ASPHD2 ASPNAT ASRGL1 ASS1 ASTN1 ASXL3 ATAD3A ATF7IP ATG9B ATP10A ATP10B ATP12A ATP13A3 ATP1A3 ATP8A1 ATP8B3 ATXN7L2 AXL B3GALT6 B3GNT7 BACH2 BAMBI BARX1 BCAN BCHE BCL2L14 BCL2L2 BCL6B BEGAIN BEX1 BFSP1 BGN BHLHA15 BHLHE41 BICD1 BIK BIVM-ERCC5 BLVRA BMP2K BMPER BMPR1B BNC2 BOK BORCS5 BRCA1 BRCC3 BRD10 BRINP2 BRSK2 BTBD6 BTN2A2 C10orf143 C13orf46 C15orf61 C15orf62 C18orf54 C19orf25 C19orf38 C1QL1 C1S C1orf116 C20orf203 C2CD5 C3 C5AR1 C7orf57 C9orf72 CA12 CACTIN CALB2 CALCRL CALHM2 CALHM3 CALHM5 CALM3 CAMK2N1 CAND2 CAPN13 CARD11 CARD6 CARMIL1 CASK CATSPERD CATSPERG CATSPERZ CAVIN3 CBARP CBLN4 CCDC102A CCDC136 CCDC137 CCDC146 CCDC200 CCDC39 CCDC63 CCDC80 CCDC86 CCDC89 CCDC9B CCL11 CCL2 CCM2L CCN3 CCN5 CCNB3 CCNC CCNYL1 CD22 CD24 CD274 CD34 CD40 CD6 CD69 CD74 CD82 CDA CDC42EP1 CDC42EP2 CDC50A CDH18 CDH26 CDH4 CDH5 CDH6 CDH7 CDHR1 CDK19 CDK2AP1 CDK9 CDKAL1 CDKL5 CDKN2B CDR2L CENPI CENPV CEP72 CFAP298-TCP10L CFAP58 CFAP73 CFAP91 CFB CGREF1 CHCHD4 CHI3L1 CHN1 CHST3 CHST9 CILK1 CILP CIRBP CITED1 CITED2 CITED4 CLCF1 CLCNKB CLDN10 CLDN11 CLEC2D CLIC6 CLMN CLPP CLSTN2 CMBL CNGA1 CNGA4 CNGB1 CNNM1 CNRIP1 CNTLN CNTN4 COG1 COL12A1 COL13A1 COL14A1 COL1A2 COL21A1 COL22A1 COL27A1 COL4A5 COL6A1 COL6A2 COL7A1 COL8A1 COL9A3 COLEC12 CORO2A CORO2B CPA4 CPA6 CPEB4 CPED1 CPLX1 CPM CPNE4 CPNE7 CPNE8 CPS1 CPZ CRABP2 CRAT CRB2 CROT CRTAC1 CRYBG2 CSDC2 CSF1 CSF2 CSF3 CSNK1G2 CSPG5 CST3 CTSL CTSS CUL2 CXCL14 CXCR4 CYP1A2 CYP24A1 CYP27B1 CYP2S1 CYP4B1 CYP4X1 CYP7B1 CYP8B1 CYRIA CYS1 DAB2IP DACH2 DACT2 DACT3 DAPK3 DAPP1 DCLK2 DCP2 DDIAS DDX43 DDX52 DEFB4A DEFB4B DEGS1 DEMA1 DENND1C DENND2A DENND2C DENND3 DENND4C DENND5B DEPDC7 DEPTOR DERA DGAT2 DGKH DGKI DHCR7 DHRS4 DHRS4L2 DHX58 DIPK1A DIS3L DISP1 DIXDC1 DKK1 DKK2 DLG1 DLL1 DMBT1 DMRT2 DMRTA1 DMTN DNAH2 DNAJB14 DNAJC30 DNAJC5 DNM1 DNMBP DOCK11 DOHH DOK3 DOLPP1 DPH1 DPP6 DPP7 DPYSL3 DPYSL5 DRD3 DSC1 DSC2 DSC3 DSEL DTX3 DTX4 DUS3L DUSP16 DUSP5 DUSP7 DUSP9 DYM DYNC2I2 DYRK2 DYSF EBF3 EBF4 EDAR EDEM3 EDIL3 EDN1 EEF1A2 EEF1AKMT4 EFEMP1 EFHC1 EFNB1 EFNB3 EFR3B EGFL7 EGR1 EGR2 EHF ELFN1 ELOVL2 ELOVL7 EML1 EMP2 ENAH ENDOD1 ENDOG ENG ENPP1 ENPP5 ENPP6 ENTPD3 ENTR1 ENTREP2 ENTREP3 EOMES EPB41L2 EPHA1 EPHA2 EPHA7 EPHA8 EPHB2 EPHX3 EPOP ERC1 ERCC6L ERMP1 ERP27 ERVV-2 ESR1 ESRRG ETNK1 EVC EVC2 EXD3 EXOC3 EXTL2 EYA2 F12 F2RL3 F3 F5 F7 FADS1 FADS2 FAHD2B FAM133B FAM153A FAM167A FAM167B FAM174C FAM209B FAM20C FAM241B FAM43B FARSA FASN FBLN2 FBLN7 FBN1 FBN2 FBN3 FBXO6 FBXW5 FCGBP FCRLB FDFT1 FDPS FECH FER1L6 FERRY3 FES FEZF1 FGF12 FGF5 FGF9 FGFBP1 FHIP1A FIG4 FILIP1 FLNC FLRT2 FLT1 FLVCR2 FMC1-LUC7L2 FMN1 FNDC10 FNDC11 FOCAD FOLR1 FOLR2 FOSL1 FOXA2 FOXB1 FOXD3 FOXI3 FOXQ1 FPGT FRMD3 FRMD4A FRMD5 FRMPD4 FSD1 FSIP1 FSTL1 FSTL3 FURIN FUT3 FUT9 FZD9 FZR1 GAB3 GABRA5 GABRB2 GABRE GABRP GADD45B GADL1 GAL GAL3ST3 GALNT17 GALR2 GATA2 GATA4 GBGT1 GBP1 GCK GCNT2 GDF7 GFOD1 GFPT1 GGT1 GHDC GJA3 GJA4 GJB3 GJB5 GJC2 GLB1L2 GLB1L3 GLDC GLI1 GLI3 GLIPR2 GLIS3 GLS2 GNA14 GNA15 GNAQ GNG7 GNRH1 GOLGA7B GOLT1B GPC1 GPR137C GPR141 GPR180 GPR3 GPR37 GPR63 GPR78 GPR87 GPRASP1 GPRASP2 GPRASP3 GPRC5B GPRIN1 GPSM1 GRAMD2A GREB1 GRHL1 GRIA4 GRID1 GRIN2B GRK2 GRK5 GSC GSTA2 GSTA4 GTF3C5 GUCA1B GUCY1A2 GXYLT1 GXYLT2 GYG2 H1-0 H2BC14 H2BC21 H3-7 H4C6 HACD1 HACE1 HAO1 HAS3 HAUS6 HCAR1 HCAR3 HCK HDAC2 HDAC8 HDHD2 HDHD3 HEATR4 HEG1 HELB HERC5 HEY2 HHEX HHIP HHIPL1 HIF1A HILPDA HINT3 HIRIP3 HK2 HLA-A HLA-DMB HLA-DPB1 HLA-DQB1 HLA-F HLA-G HMCN1 HNRNPA1L2 HNRNPH2 HOMER2 HOXA11 HOXA13 HOXA7 HOXB4 HOXC4 HOXC5 HOXC6 HOXD3 HPDL HPN HRH2 HS3ST2 HS6ST3 HSD17B11 HSD3B7 HSF2BP HSPA6 HSPB8 HTR4 HTR7 HYAL3 ICAM1 ID2 ID4 IER3IP1 IFI16 IFITM1 IFITM2 IFT27 IGF1 IGFBP5 IGFBP6 IGFBP7 IGFL1 IL12A IL12RB2 IL15RA IL17C IL17RD IL1A IL1B IL1R2 IL1RAPL2 IL1RN IL23A IL34 IL4R IL6 INA INPP4B INPP5J INSIG1 IPO8 IQSEC1 IQSEC3 IQUB IRAG1 IRAK3 ISL2 ITGA11 ITGA3 ITGA5 ITGAX ITGB1 ITGBL1 ITPRIPL1 IVNS1ABP IZUMO4 JAG2 JAK1 JAK2 JCAD JPH3 JRK JUND KALRN KAT2B KBTBD12 KBTBD8 KCNAB2 KCNB2 KCNC4 KCNG1 KCNG2 KCNH2 KCNH5 KCNIP1 KCNIP3 KCNJ11 KCNJ15 KCNJ3 KCNJ4 KCNK5 KCNMB2 KCNQ1 KCNT1 KCTD12 KCTD14 KDM4C KDM5A KDR KHDRBS2 KIAA0319 KIAA0408 KIAA1549L KIAA1586 KIAA1755 KIF13A KIF5C KIT KLF12 KLF15 KLF16 KLF2 KLHDC8A KLHL13 KLHL14 KLHL17 KLHL33 KLHL9 KLK10 KRAS KRI1 KRT34 KRT6A KRT6B KRT83 KRTAP11-1 KRTAP2-3 LAMA1 LAMB1 LAMC2 LAMC3 LAMTOR3 LANCL1 LAPTM5 LARGE1 LARGE2 LAT2 LCA5 LCK LCN10 LCP1 LDLR LGALS9B LGALS9C LGR6 LGSN LHX1 LHX5 LHX6 LHX9 LIMCH1 LIMD2 LIMS1 LIN28B LIPH LIX1 LMAN1 LMCD1 LMF1 LMO3 LMOD1 LMTK1 LMX1A LNPEP LNX2 LPCAT2 LPL LPP LRFN4 LRP10 LRP2 LRP4 LRP6 LRP8 LRRC1 LRRC2 LRRC27 LRRC3 LRRC32 LRRC43 LRRC63 LRRC70 LRRC8A LRRIQ4 LRRK1 LRRN1 LRRN2 LSAMP LSM7 LSS LTBP4 LTK LY6E LY75-CD302 MACROH2A2 MAGEA1 MAGEA12 MAGEA3 MAGEA6 MAJIN MALT1 MAMDC2 MAMDC4 MAN1A1 MANBA MANSC1 MAP1LC3B2 MAP1LC3C MAP2 MAP3K20 MAPK11 MAPK14 MAPK8IP2 MATK MB MDFI MED21 MED23 MEGF6 MEIOB MESP2 METTL27 MEX3D MFAP3L MFAP5 MGAT3 MGLL MICOS13 MISP MKRN2 MKS1 MLLT1 MLLT3 MMAB MME MMP14 MMP17 MMP2 MMP23B MMP7 MMUT MOB3B MORC4 MOV10L1 MOXD1 MPDU1 MPDZ MPP1 MPP4 MRGBP MRM3 MROH6 MRPL4 MRPL54 MRPS10 MRPS2 MRS2 MS4A12 MSC MSMO1 MSRB3 MSX2 MT-ATP6 MT1G MTAP MTMR10 MTMR8 MTSS2 MTUS2 MUC1 MUC16 MUC22 MVD MVK MXRA5 MXRA8 MYBBP1A MYBPC2 MYC MYCN MYL2 MYO1F MYO3A MYO5B MYOM2 MYOM3 MYRF MZT2A MZT2B NAALADL2 NACAD NAGPA NAP1L3 NARS1 NAV3 NCAM1 NCCRP1 NCKAP5 NCOA1 NCOA5 NCOA7 NDUFAF4 NDUFS7 NECTIN1 NEFL NELL1 NELL2 NEMF NES NEURL1 NEXMIF NFATC2 NFIB NFIC NFIX NGFR NHERF2 NHSL2 NKAIN4 NKAPD1 NKPD1 NKX1-2 NLGN1 NLRP10 NLRP6 NME1 NME1-NME2 NME2 NNMT NONO NOP16 NOS3 NOTCH3 NOVA2 NPAS1 NPEPL1 NPFFR2 NPNT NPR1 NPR3 NPTXR NPY1R NR2F1 NRARP NRL NRP1 NRXN3 NSG1 NT5E NUDT18 NUPR1 NXPH2 NYAP2 OAF ODAD1 ODAD2 OGT OLAH OLFM2 OLFML2A OLFML3 ONECUT2 OPLAH OPRK1 OR9A4 ORC3 OSBP2 OSBPL10 OSBPL5 OXTR P2RX5 P4HA3 PADI1 PAG1 PAIP2B PALM3 PALMD PAPLN PAPPA PARD6A PARM1 PARP11 PARP16 PARP3 PARVG PASD1 PAX9 PBX1 PCDH19 PCDH7 PCK2 PCLAF PCSK6 PCSK9 PDE1B PDE1C PDE2A PDE3A PDE7A PDGFRA PDGFRB PDK3 PDK4 PDZD4 PDZK1IP1 PEAR1 PECR PELI1 PEX11G PFN3 PGM3 PHACTR3 PHB1 PHF21B PHLDA2 PHLDA3 PHLPP1 PHPT1 PHYHD1 PHYHIP PI3 PIAS2 PIK3C3 PIK3CG PIK3R3 PITPNM2 PKN3 PLA2G5 PLA2G7 PLAA PLAT PLCB1 PLCB4 PLCE1 PLCG2 PLCH2 PLCL1 PLD5 PLEKHA5 PLEKHA7 PLEKHB1 PLEKHD1 PLEKHG1 PLEKHG4B PLEKHH2 PLEKHN1 PLGRKT PLIN2 PLK3 PLOD3 PLPP6 PLPPR2 PLSCR1 PLVAP PLXNA2 PLXNB3 PMAIP1 PMEPA1 PMF1-BGLAP PML PNCK PNMA2 PNMA3 PNMA6A PNMA8A PNPLA3 PNPLA5 PODN POLR3H POLRMT POSTN POU2F2 POU3F3 POU4F1 POU5F1 PPAN PPARGC1A PPFIBP1 PPFIBP2 PPP1R14A PPP1R9A PPP1R9B PPP2R2C PPP4R4 PRDM6 PRIMA1 PRKAA2 PRKAR2B PRKCB PRMT5 PROCR PROKR2 PROM1 PROM2 PROX1 PRPF6 PRR18 PRR22 PRRG3 PRSS1 PRSS21 PRTG PRUNE2 PRXL2B PSG3 PSIP1 PSTPIP2 PTCH1 PTGER2 PTGER3 PTGES PTGS1 PTHLH PTK6 PTP4A3 PTPN13 PTPRB PTPRCAP PTPRR PTPRS PTPRU PTX3 PYCARD PYGL PYROXD1 QSOX2 QTMAN RAB17 RAB33B RAB36 RAB3IL1 RAB4A RABGAP1L RABGGTA RAC2 RAD51AP1 RADX RALGDS RAMP1 RAMP2 RANBP6 RAP1GAP2 RAPH1 RARA RASA3 RASGEF1A RASGEF1B RASGRF2 RASIP1 RASL10A RASL10B RASSF4 RASSF9 RAVER1 RBFOX3 RBMS2 RDX REC8 RECK RECQL REEP6 RELCH RELN REM1 REP15 RESF1 REXO1 RFLNB RFTN1 RFX3 RGS10 RGS19 RGS3 RHOB RHOD RHOJ RIC1 RILP RIN1 RIN2 RIN3 RNF128 RNF133 RNF144A RNF144B RNF150 RNF180 RNF182 RNF24 RNGTT ROBO3 ROBO4 RORA RPH3AL RPL12 RPL35 RPL36 RPLP1 RPS15 RPS21 RPS6KA4 RPS6KB2 RRAD RRAGA RRAGD RRM2B RRP12 RRP9 RTBDN RTKN2 RTL6 RTN4R RTTN RUBCNL RUNX1T1 RUNX2 RXRA RYR2 S100A4 S100A6 S100A9 SACK1A SAFB2 SAMD10 SAMD14 SAMD5 SAMD9L SAPCD1 SAPCD2 SARM1 SART1 SAT1 SBK3 SBNO2 SCAMP1 SCAMP5 SCARF1 SCARF2 SCD SCIN SCN2A SCNN1A SCNN1D SCUBE2 SCX SDK1 SEC14L4 SEC61B SELENBP1 SELL SEMA4A SEMA5A SEMA6A SEMA6B SERPINA1 SERPINA10 SERPINB1 SERPINB5 SERPINB9 SERPINE1 SERPINF2 SERTM1 SESN1 SESN3 SETBP1 SEZ6L2 SF3A2 SFN SGIP1 SGMS1 SH2D2A SH2D3A SH2D3C SH2D5 SH3BGRL2 SH3GL2 SH3GL3 SH3TC1 SH3TC2 SHANK3 SHH SHISA3 SHISA5 SHOC1 SHROOM3 SHROOM4 SIAH3 SIGLEC11 SIK1 SIM1 SKA1 SLC12A7 SLC14A2 SLC16A10 SLC16A3 SLC16A7 SLC19A1 SLC19A3 SLC1A1 SLC22A2 SLC22A3 SLC22A4 SLC25A1 SLC25A27 SLC25A53 SLC26A1 SLC26A4 SLC27A4 SLC27A6 SLC29A3 SLC2A12 SLC2A14 SLC2A3 SLC2A6 SLC2A9 SLC30A6 SLC31A2 SLC34A2 SLC35B1 SLC35E4 SLC35F1 SLC37A2 SLC39A3 SLC39A8 SLC40A1 SLC41A2 SLC43A3 SLC44A4 SLC52A1 SLC52A3 SLC68A1 SLC6A11 SLC6A12 SLC6A17 SLC6A20 SLC6A8 SLC6A9 SLC7A7 SLC7A8 SLC8A1 SLC8A3 SLCO1B3 SLCO2A1 SLCO3A1 SLCO4A1 SLCO5A1 SLIT3 SLITRK2 SLITRK3 SLITRK4 SLPI SMAD2 SMAD3 SMAD4 SMAD9 SMARCA2 SMARCD3 SMIM10L2A SMOC1 SMR3B SMTN SNAP25 SNAPC2 SNAPC3 SNAPC4 SNRNP48 SNTB1 SNX18 SNX30 SOCS2 SOCS6 SOD2 SOD3 SOHLH2 SORCS2 SOWAHA SOX11 SOX21 SOX3 SOX5 SP6 SP9 SPACA9 SPATA20 SPATA6L SPHK1 SPHKAP SPMIP5 SPP1 SPPL2B SPTBN2 SPTBN5 SPTLC3 SPX SQLE SRCIN1 SREBF1 SRM SRMS SSBP2 SSH3 SSNA1 SSPN SSTR1 SSTR3 SSUH2 SSX2 SSX2B SSX7 ST3GAL4 ST6GALNAC4 ST6GALNAC6 ST8SIA2 STAP2 STARD5 STAT1 STAT4 STC1 STEAP3 STEAP4 STK10 STK17A STK32C STK38 STMN3 STOM STOX1 STRAP STS STUM STX2 STXBP6 STYK1 SULF1 SULF2 SULT1A4 SULT1C2 SURF2 SURF6 SVIL SYK SYN3 SYNJ2BP-COX16 SYNRG SYT1 SYT13 SYT2 SYT5 SYT8 SYTL2 TAOK3 TAS2R10 TAS2R13 TAS2R14 TAX1BP3 TBC1D7 TBX3 TCEA2 TCF19 TCF24 TCIM TCIRG1 TCN1 TCN2 TENM2 TENT5C TERT TET1 TEX36 TFPT TFR2 TGFB1I1 TGFBI TGFBR3 TGM1 TGM2 TGM4 TH THBD THBS1 THBS3 THSD4 THY1 TICAM1 TIPE3 TLL1 TLN2 TLR2 TM4SF1 TM7SF3 TMCC3 TMED1 TMEM109 TMEM117 TMEM121 TMEM121B TMEM125 TMEM130 TMEM132A TMEM132C TMEM14A TMEM154 TMEM163 TMEM171 TMEM178A TMEM184A TMEM221 TMEM222 TMEM250 TMEM37 TMEM43 TMEM44 TMEM47 TMEM52 TMEM63C TMIE TMPRSS3 TMT1A TMX3 TNFRSF11A TNFRSF11B TNFRSF14 TNFRSF18 TNFRSF1B TNFRSF8 TNFSF11 TNFSF12 TNFSF15 TNFSF18 TNFSF4 TNFSF9 TNR TNRC6C TNS1 TNXB TOR2A TOR4A TP53I11 TPGS1 TPH2 TPK1 TPM1 TRAF1 TRAFD1 TRAK1 TRHDE TRIL TRIM29 TRIM36 TRIM38 TRIM45 TRIM55 TRIM71 TRPV4 TRUB2 TSHR TSHZ3 TSPAN11 TSPAN12 TSPAN15 TSPOAP1 TST TTC39B TTLL10 TTLL11 TTLL12 TUBB2B TUBB3 TWIST2 TWSG1 TXNRD2 UBD UBIAD1 UBR2 UBXN10 UCKL1 UCN2 UFSP1 UHRF1 UHRF2 ULK4 UNC5A UNC5B UNC5D UNC80 UNC93B1 UPK3B UQCR11 USP28 USP33 USP44 UTP20 UVSSA VAMP1 VASH1 VAT1L VDR VEPH1 VGLL1 VIPR1 VLDLR VNN1 VPS4B VSIG10L VSIR VSTM2L VTCN1 VWA1 WDFY2 WDR7 WDR72 WFIKKN2 WHRN WNK1 WNK4 WNT5A WNT5B WNT7A WNT7B WNT8B WNT9A WSCD1 WT1 WTIP XKR9 YJU2 ZBTB16 ZBTB7C ZC2HC1C ZC3H12B ZCCHC2 ZDHHC1 ZDHHC24 ZDHHC4 ZFHX2 ZFP14 ZFP28 ZFP37 ZFP41 ZFP82 ZFP92 ZGPAT ZIC3 ZIK1 ZKSCAN8 ZMIZ1 ZMYND15 ZNF114 ZNF134 ZNF175 ZNF185 ZNF233 ZNF256 ZNF28 ZNF334 ZNF345 ZNF382 ZNF385B ZNF415 ZNF417 ZNF419 ZNF436 ZNF469 ZNF471 ZNF511 ZNF512B ZNF516 ZNF521 ZNF528 ZNF530 ZNF549 ZNF593 ZNF611 ZNF653 ZNF671 ZNF676 ZNF677 ZNF704 ZNF707 ZNF727 ZNF766 ZNF772 ZNF80 ZNF836 ZNF850 ZNF880 ZNF888 ZNF90 ZNFX1 ZSCAN23 ZSCAN31 ZXDA
Column: 41467_2026_74652_MOESM4_ESM.xlsx-UWB_vs_UWBBRCA_mRNA_diffgene-Unnamed_1

Paper: PMC13439369
